Paper: PMC2805035
Source: Rummagene, which extracts columns of genes from supplementary tables. Genes are given as human symbols even where the study used another organism, and not in the table's order.

Column: v1.xml-Table_1-Unnamed_0
Genes (12): HSPB1, FKBP5, CHEK1, MARCO, GCLC, GAPDH, TIMP1, CXCL2, MBD1, CCNA2, IGFBP3, NR1D1
